Paper: PMC12835074
Gene lists read by software from the paper's tables and supplementary files (Rummagene). Names were converted to human gene symbols, whatever the organism studied; row order is not kept.

Column: 415_2025_Article_13606.nxml-Table_2-Gene
Genes (21): HPDL, SPG21, DDHD2, MT-ATP8, SPAST, FA2H, AP4S1, ATL1, KIF5A, ALDH18A1, CYP7B1, PNPLA6, SPG11, ABCD1, WASHC5, GPT2, SACS, SPG7, ATP13A2, PLP1, B4GALNT1
